Paper: PMC4127240
Gene lists read by software from the paper's tables and supplementary files (Rummagene). Names were converted to human gene symbols, whatever the organism studied; row order is not kept.

Column: MI2014-917149.nxml--Gene
Genes (13): CCL2 CCL20 CCR6 IFNA1 IL10 IL17A IL17F IL1B IL22 IL27 IL4 IL6 TNF
